Source: Rummagene, which extracts columns of genes from supplementary tables. Genes are given as human symbols even where the study used another organism, and not in the table's order.

Genes (6): BAG6 C6orf47 CLIC1 GPANK1 MSH5 PRB3
Column: 41598_2025_Article_28940.nxml-Table_1-Genotype; 41598_2025_Article_28940.nxml-Table_4-Genotype; 41598_2025_Article_28940.nxml-Table_7-Genotype

Paper: PMC12749489
